Paper: PMC10302969
Source: Rummagene, which extracts columns of genes from supplementary tables. Genes are given as human symbols even where the study used another organism, and not in the table's order.

Column: molecules-28-04616.pdf-0-Genes_Encoding_Proteins; molecules-28-04616.pdf-1-Unnamed_0
Genes (11): COL12A1, COL14A1, COL16A1, COL19A1, COL20A1, COL21A1, COL22A1, COL24A1, COL27A1, COL2A1, COL3A1

Column: molecules-28-04616.pdf-3-Gene_Symbol
Genes (6): AGRN, BGN, COL15A1, DCN, SDC1, TGFBR3
